Paper: PMC8922775
Source: Rummagene, which extracts columns of genes from supplementary tables. Genes are given as human symbols even where the study used another organism, and not in the table's order.

Column: 13046_2022_2302_MOESM1_ESM.docx-3-Gene
Caption: SMMC772**1**  Additional file 1: Supplementary Figs. 1–6. Supplementary Tables. 1–5
Genes (5): CDH1, PKM, PTBP1, SNAI1, TWIST2
